Paper: PMC11256578
Source: Rummagene, which extracts columns of genes from supplementary tables. Genes are given as human symbols even where the study used another organism, and not in the table's order.

Column: 13287_2024_Article_3827.nxml-Table_1-Target_genes
Genes (12): BDNF, GAPDH, IL10, IL13, IL4, IL6, JUN, MBP, MPZ, MRC1, NGF, VEGFA
